Paper: PMC9863248
Gene lists read by software from the paper's tables and supplementary files (Rummagene). Names were converted to human gene symbols, whatever the organism studied; row order is not kept.

Column: v1.xml-Table_1-Chemokine_receptor
Genes (18): CX3CR1, CCR5, CCR4, CCR3, CXCR3, CXCR6, ACKR3, CCR9, CCR7, CCR6, CCR8, CXCR5, CXCR1, CCR1, CCR2, CXCR4, XCR1, CXCR2

Column: v1.xml-Table_1-Alternate_name
Genes (10): CCR5, CCR6, CX3CR1, CCR7, XCR1, CCR3, CCR1, CXCR4, CCR2, CCR10
